Gene lists read by software from the paper's tables and supplementary files (Rummagene). Names were converted to human gene symbols, whatever the organism studied; row order is not kept.

Genes (10): ADORA1 CD24 CSDC2 EBI3 NPR3 PDZD2 PID1 PPDPF SMPDL3B TNNT2
Column: jitc-13-8-s001.docx-1-Gene_name

Paper: PMC12336582
